Gene lists read by software from the paper's tables and supplementary files (Rummagene). Names were converted to human gene symbols, whatever the organism studied; row order is not kept.

Genes (12): AR, CDKL5, FKRP, HECW2, ITGA7, MYO7A, NALCN, PNPLA8, PTPN11, SACS, SLC22A5, SRCAP
Column: 41525_2024_Article_393.nxml-Table_3-Gene

Genes (11): BICC1, COL1A2, DCTN1, GLI3, HARS1, KCNC3, MITF, PKD1, PPOX, TBX4, UFSP2
Column: 41525_2024_Article_393.nxml-Table_4-Gene

Genes (148): ACTG1, ADCY1, ADGRV1, AIFM1, ALMS1, ATP2B2, ATP6V1B1, BDP1, BSND, CABP2, CACNA1D, CCDC50, CD164, CDC14A, CDH23, CEACAM16, CIB2, CISD2, CLDN14, CLIC5, CLPP, CLRN1, COCH, COL11A1, COL11A2, COL2A1, COL4A3, COL4A4, COL4A5, COL4A6, COL9A1, COL9A2, CRYM, DCDC2, DIABLO, DIAPH1, DIAPH3, DSPP, EDN3, EDNRB, ELMOD3, EPS8, EPS8L2, ESPN, ESRRB, EYA1, EYA4, FGF3, FGFR1, FGFR2, FOXI1, GATA3, GIPC3, GJB2, GJB3, GJB6, GPSM2, GRHL2, GRXCR1, GRXCR2, GSDME, HARS2, HGF, HOMER2, HSD17B4, ILDR1, KARS1, KCNE1, KCNJ10, KCNQ1, KCNQ4, KITLG, LARS2, LHFPL5, LOXHD1, LOXL3, LRTOMT, MARVELD2, MCM2, MET, MITF, MSRB3, MYH14, MYH9, MYO15A, MYO3A, MYO6, MYO7A, NARS2, NLRP3, OPA1, OSBPL2, OTOA, OTOF, OTOG, OTOGL, P2RX2, PAX3, PCDH15, PDZD7, PEX1, PEX6, PJVK, PNPT1, POLR1C, POLR1D, POU3F4, POU4F3, PRPS1, PTPRQ, RDX, RIPOR2, ROR1, S1PR2, SERPINB6, SIX1, SIX5, SLC17A8, SLC22A4, SLC26A4, SLC26A5, SLITRK6, SMPX, SNAI2, SOX10, STRC, SYNE4, TBC1D24, TBX1, TCOF1, TECTA, TECTB, TIMM8A, TJP2, TMC1, TMEM132E, TMIE, TMPRSS3, TNC, TPRN, TRIOBP, TSPEAR, TWNK, USH1C, USH1G, USH2A, WFS1, WHRN
Column: 41525_2024_393_MOESM3_ESM.xlsx-Supplemetary_Table_1-Supplementary_Table_1_Clinically_themed_gene_panels_for_targeted_sequencing

Genes (130): ACTG1, ADCY1, ADGRV1, AIFM1, ALMS1, ATP2B2, BDP1, BSND, CABP2, CACNA1D, CCDC50, CDH23, CEACAM16, CIB2, CISD2, CLDN14, CLIC5, CLPP, CLRN1, COCH, COL11A1, COL11A2, COL2A1, COL4A3, COL4A4, COL4A5, COL4A6, COL9A1, COL9A2, CRYM, DCDC2, DIABLO, DIAPH1, DIAPH3, DSPP, EDN3, EDNRB, ELMOD3, EPS8, ESPN, ESRRB, EYA1, EYA4, FOXI1, GIPC3, GJB2, GJB3, GJB6, GPSM2, GRHL2, GRXCR1, GRXCR2, GSDME, HARS2, HGF, HOMER2, HSD17B4, ILDR1, KARS1, KCNE1, KCNJ10, KCNQ1, KCNQ4, LARS2, LHFPL5, LOXHD1, LRTOMT, MARVELD2, MITF, MSRB3, MYH14, MYH9, MYO15A, MYO3A, MYO6, MYO7A, NARS2, NLRP3, OPA1, OSBPL2, OTOA, OTOF, OTOG, OTOGL, P2RX2, PAX3, PCDH15, PDZD7, PJVK, PNPT1, POLR1C, POLR1D, POU3F4, POU4F3, PRPS1, PTPRQ, RDX, RIPOR2, SCN7A, SERPINB6, SIX1, SIX5, SLC17A8, SLC26A4, SLC26A5, SLITRK6, SMPX, SNAI2, SOX10, STRC, SYNE4, TBC1D24, TCOF1, TECTA, TECTB, TJP2, TMC1, TMEM132E, TMIE, TMPRSS3, TNC, TPRN, TRIOBP, TSPEAR, TWNK, USH1C, USH1G, USH2A, WFS1, WHRN
Column: 41525_2024_393_MOESM3_ESM.xlsx-Supplemetary_Table_1-Unnamed_1

Genes (112): ACTG1, ADCY1, ADGRV1, AIFM1, ALMS1, ATP2B2, BDP1, BSND, CABP2, CACNA1D, CATSPER2, CCDC50, CDH23, CEACAM16, CIB2, CLDN14, CLIC5, CLPP, CLRN1, COCH, COL11A1, COL11A2, COL2A1, COL9A1, COL9A2, CRYL1, CRYM, DIABLO, DIAPH1, DIAPH3, DSPP, ELMOD3, EPS8, ESPN, ESRRB, EYA1, EYA4, FOXI1, GIPC3, GJB2, GJB3, GJB6, GPSM2, GRHL2, GRXCR1, GRXCR2, GSDME, GTPBP3, HARS2, HGF, HOMER2, HSD17B4, ILDR1, KARS1, KCNE1, KCNJ10, KCNQ1, KCNQ4, LARS2, LHFPL5, LOXHD1, LRTOMT, MARVELD2, MSRB3, MTO1, MYH14, MYH9, MYO15A, MYO3A, MYO6, MYO7A, OTOA, OTOF, OTOG, OTOGL, P2RX2, PCDH15, PDZD7, PJVK, PNPT1, POU3F4, POU4F3, PRPS1, PTPRQ, RDX, SERPINB6, SIX1, SIX5, SLC17A8, SLC26A4, SLC26A5, SMPX, STRC, SYNE4, TBC1D24, TECTA, TFB1M, TIMM8A, TJP2, TMC1, TMIE, TMPRSS3, TNC, TPRN, TRIOBP, TRMU, TSPEAR, USH1C, USH1G, USH2A, WFS1, WHRN
Column: 41525_2024_393_MOESM3_ESM.xlsx-Supplemetary_Table_1-Unnamed_2

Genes (73): ACTA1, ACVR1, ANO5, BAG3, BIN1, CASQ1, CAV3, CCDC78, CFL2, CHCHD10, CNTN1, COL12A1, COL6A1, COL6A2, COL6A3, CRYAB, DES, DNA2, DNM2, DYSF, FHL1, FKBP14, FLNC, GNE, HACD1, HNRNPA1, HNRNPA2B1, ISCU, KBTBD13, KLHL40, KLHL41, KLHL9, LAMP2, LDB3, LMOD3, MATR3, MEGF10, MSTN, MTM1, MTMR14, MYBPC1, MYBPC3, MYF6, MYH14, MYH2, MYH7, MYOT, NEB, OPA1, ORAI1, PABPN1, PLEC, POLG, PUS1, RRM2B, RYR1, SELENON, SIL1, SPEG, STAC3, STIM1, SUCLA2, TIA1, TK2, TNNT1, TPM2, TPM3, TRIM32, TTN, TWNK, VCP, VMA21, YARS2
Column: 41525_2024_393_MOESM3_ESM.xlsx-Supplemetary_Table_1-Unnamed_3

Genes (61): AMPD2, AP4B1, AP4E1, AP4M1, AP4S1, AP5Z1, ARL6IP1, ARSI, ATL1, B4GALNT1, BICD2, BSCL2, C19orf12, CCT5, CYP2U1, CYP7B1, DDHD1, DDHD2, ENTPD1, ERLIN1, ERLIN2, FA2H, FLRT1, GAD1, GBA2, GJC2, HSPD1, KIF1A, KIF1C, KIF5A, L1CAM, LYST, MAG, MARS1, MTRFR, NIPA1, NT5C2, NT5E, OPA3, PGAP1, PLP1, RAB3GAP2, REEP1, REEP2, RTN2, SLC16A2, SLC33A1, SPART, SPAST, SPG11, SPG21, SPG7, TECPR2, TFG, USP8, VPS37A, WASHC5, WDR48, ZFR, ZFYVE26, ZFYVE27
Column: 41525_2024_393_MOESM3_ESM.xlsx-Supplemetary_Table_1-Unnamed_4

Genes (54): AP4B1, AP4E1, AP4M1, AP4S1, ASB11, ASPM, ATR, ATRIP, BUB1B, CAPN10, CASK, CDK5RAP2, CDK6, CEP135, CEP152, CEP63, CHMP1A, CPAP, DYNC1H1, DYRK1A, EXOSC3, H4C2, KIF2A, KIF5C, KNL1, MBD5, MCPH1, MED17, NHEJ1, NIN, PCNT, PHC1, PNKP, PQBP1, RARS2, RBBP8, SARS1, SEPSECS, SLC25A19, SRD5A3, STAMBP, STIL, TAF2, TMEM135, TRAPPC9, TSEN2, TSEN34, TSEN54, TTC5, TUBG1, VPS13B, VRK1, WDR62, ZNF335
Column: 41525_2024_393_MOESM3_ESM.xlsx-Supplemetary_Table_1-Unnamed_5

Genes (53): AGRN, ALG13, ANO5, CAPN3, CAV3, CAVIN1, CHKB, COL6A1, COL6A2, COL6A3, CRPPA, DAG1, DES, DMD, DNAJB6, DNM2, DOK7, DPM2, DPM3, DYSF, EMD, FHL1, FKRP, FKTN, GAA, GFPT1, GMPPB, HNRNPDL, ITGA7, LAMA2, LARGE1, LMNA, MYOT, PABPN1, PLEC, POMGNT1, POMK, POMT1, POMT2, SELENON, SGCA, SGCB, SGCD, SGCG, SMCHD1, SYNE1, SYNE2, TCAP, TMEM43, TNPO3, TRAPPC11, TRIM32, TTN
Column: 41525_2024_393_MOESM3_ESM.xlsx-Supplemetary_Table_1-Unnamed_6

Genes (50): ABCB7, ABHD12, AFG3L2, APTX, ATM, ATN1, ATXN1, ATXN10, ATXN2, ATXN3, ATXN7, BEAN1, CACNA1A, COQ8A, CYP27A1, DARS2, DNMT1, FGF14, FXN, ITPR1, KCND3, MRE11, MTPAP, MTTP, NOP56, NPC1, NPC2, OPA1, OPA3, PDYN, PEX7, PHYH, POLG, PPP2R2B, PRKCG, SACS, SETX, SIL1, SPG7, SPTBN2, SYNE1, TBP, TDP1, TGM6, TTBK2, TTPA, TWNK, VAMP1, VLDLR, ZNF592
Column: 41525_2024_393_MOESM3_ESM.xlsx-Supplemetary_Table_1-Unnamed_7

Genes (45): ABCC6, ACTA2, ADAMTS2, ALDH18A1, ATP6V0A2, B3GALT6, B4GALT7, CBS, CHST14, COL3A1, COL4A1, COL5A1, COL5A2, DSE, EFEMP2, ELN, FBLN5, FBN1, FBN2, FLNA, GATA5, GORAB, LTBP4, MAT2A, MED12, MFAP5, MYH11, MYLK, NOTCH1, PLOD1, PLOD3, PRDM5, PRKG1, PYCR1, RIN2, SKI, SLC2A10, SLC39A13, SMAD3, TGFB2, TGFB3, TGFBR1, TGFBR2, TNXB, ZNF469
Column: 41525_2024_393_MOESM3_ESM.xlsx-Supplemetary_Table_1-Unnamed_8

Genes (45): ACTB, ACTG1, ADGRG1, ARFGEF2, ARX, COL4A1, CRPPA, DCHS1, DCX, DYNC1H1, EMX2, EOMES, FAT4, FH, FKRP, FKTN, FLNA, IER3IP1, KIF2A, KIF5C, LAMA2, LAMC3, LARGE1, MED12, MEF2C, PAFAH1B1, PIK3CA, PIK3R2, POMGNT1, POMT1, POMT2, RAB18, RAB3GAP1, RAB3GAP2, RELN, RTTN, RXYLT1, SNAP29, SRPX2, TUBA8, TUBB2B, TUBB3, TUBG1, VLDLR, WDR62
Column: 41525_2024_393_MOESM3_ESM.xlsx-Supplemetary_Table_1-Unnamed_9

Genes (44): ACTA1, ADCY6, AGRN, ALG14, ALG2, CHAT, CHRNA1, CHRNB1, CHRND, CHRNE, CHRNG, CHST14, CNTNAP1, COLQ, DNM2, DOK7, DPAGT1, ECEL1, ERBB3, FBN2, FKBP10, GFPT1, GLE1, LAMB2, LRP4, MUSK, MYBPC1, MYH3, MYH8, NALCN, PIEZO2, PIP5K1C, PLEC, PLOD2, PREPL, RAPSN, SCN4A, SNAP25, SYNE1, SYT2, TNNI2, TNNT3, TPM2, ZC4H2
Column: 41525_2024_393_MOESM3_ESM.xlsx-Supplemetary_Table_1-Unnamed_10

Genes (42): ABHD5, ACAD9, ACADL, ACADM, ACADS, ACADVL, AGL, AMPD1, CPT1B, CPT2, ENO3, ETFA, ETFB, ETFDH, GAA, GBE1, GYG1, GYS1, HADH, HADHA, HADHB, LDHA, LPIN1, PDHA1, PFKM, PGAM2, PGK1, PGM1, PHKA1, PHKB, PNPLA2, POLG2, PRKAG2, PUS1, PYGM, RBCK1, RRM2B, SLC16A1, SLC22A5, SLC25A20, TAFAZZIN, YARS2
Column: 41525_2024_393_MOESM3_ESM.xlsx-Supplemetary_Table_1-Unnamed_11

Genes (29): ARX, BCKDK, CDKL5, CHRNA2, CHRNA4, CHRNB2, DEPDC5, EFHC1, GABRA1, GABRD, GABRG2, GRIN2A, GRIN2B, KCNQ2, KCNQ3, KCNT1, KCTD7, LGI1, PCDH19, PLCB1, PRRT2, SCN1A, SCN1B, SCN2A, SLC2A1, STXBP1, SYN1, TBC1D24, TNK2
Column: 41525_2024_393_MOESM3_ESM.xlsx-Supplemetary_Table_1-Unnamed_12

Genes (28): AHI1, ARL13B, B9D1, B9D2, CC2D2A, CEP164, CEP290, CEP41, CPLANE1, CSPP1, INPP5E, KIF14, KIF7, NPHP1, NPHP3, OFD1, PDE6D, RPGRIP1L, TCTN1, TCTN2, TCTN3, TMEM138, TMEM216, TMEM231, TMEM237, TMEM67, TTC21B, ZNF423
Column: 41525_2024_393_MOESM3_ESM.xlsx-Supplemetary_Table_1-Unnamed_13

Genes (28): AGA, ARSB, CTSA, FUCA1, GALC, GALNS, GLB1, GNPTAB, GNPTG, GNS, GUSB, HEXA, HEXB, HGSNAT, HYAL1, IDS, IDUA, MAN1B1, MCOLN1, NAGLU, NEU1, NPC1, NPC2, PSAP, SGSH, SLC17A5, SMPD1, SUMF1
Column: 41525_2024_393_MOESM3_ESM.xlsx-Supplemetary_Table_1-Unnamed_14

Genes (25): AARS1, ASAH1, ATP7A, BICD2, BSCL2, CHCHD10, DCTN1, DNAJB2, DYNC1H1, EXOSC8, FBXO38, GARS1, HSPB1, HSPB3, HSPB8, IGHMBP2, LAS1L, PLEKHG5, REEP1, SCO2, SLC5A7, TRPV4, UBA1, VAPB, VRK1
Column: 41525_2024_393_MOESM3_ESM.xlsx-Supplemetary_Table_1-Unnamed_15

Genes (23): ALPL, ATP6V0A2, B4GALT7, BMP1, COL1A1, COL1A2, CREB3L1, CRTAP, FKBP10, GORAB, IFITM5, LRP5, P3H1, PLOD2, PLS3, PPIB, PYCR1, SERPINF1, SERPINH1, SP7, TMEM38B, TNFRSF11B, WNT1
Column: 41525_2024_393_MOESM3_ESM.xlsx-Supplemetary_Table_1-Unnamed_16

Genes (22): ALMS1, ARL6, BBIP1, BBS1, BBS10, BBS12, BBS2, BBS4, BBS5, BBS7, BBS9, CCDC28B, CEP290, IFT172, IFT27, LZTFL1, MKKS, MKS1, SDCCAG8, TRIM32, TTC8, WDPCP
Column: 41525_2024_393_MOESM3_ESM.xlsx-Supplemetary_Table_1-Unnamed_17

Genes (19): COL17A1, COL7A1, DSP, DST, EXPH5, FERMT1, ITGA3, ITGA6, ITGB4, JUP, KRT14, KRT5, LAMA3, LAMB3, LAMC2, MMP1, PKP1, PLEC, TGM5
Column: 41525_2024_393_MOESM3_ESM.xlsx-Supplemetary_Table_1-Unnamed_18

Genes (18): BRCA1, BRCA2, BRIP1, ERCC4, FANCA, FANCB, FANCC, FANCD2, FANCE, FANCF, FANCG, FANCI, FANCL, FANCM, PALB2, RAD51C, SLX4, XRCC2
Column: 41525_2024_393_MOESM3_ESM.xlsx-Supplemetary_Table_1-Unnamed_19

Genes (18): ABCA12, ALOX12B, ALOXE3, CERS3, CYP4F22, FLG, GJB3, GJB4, KRT1, KRT10, KRT2, LIPN, LORICRIN, NIPAL4, PNPLA1, POMP, STS, TGM1
Column: 41525_2024_393_MOESM3_ESM.xlsx-Supplemetary_Table_1-Unnamed_20

Genes (17): ABCD1, AMACR, PEX1, PEX10, PEX11B, PEX12, PEX13, PEX14, PEX16, PEX19, PEX2, PEX26, PEX3, PEX5, PEX6, PEX7, PHYH
Column: 41525_2024_393_MOESM3_ESM.xlsx-Supplemetary_Table_1-Unnamed_21

Genes (12): GPR143, LRMDA, LYST, MC1R, MITF, MYO5A, OCA2, RAB27A, SLC24A5, SLC45A2, TYR, TYRP1
Column: 41525_2024_393_MOESM3_ESM.xlsx-Supplemetary_Table_1-Unnamed_22

Genes (11): ABCD4, ACSF3, LMBRD1, MCEE, MMAA, MMAB, MMACHC, MMADHC, MMUT, SUCLA2, SUCLG1
Column: 41525_2024_393_MOESM3_ESM.xlsx-Supplemetary_Table_1-Unnamed_23

Genes (11): BICC1, EYA1, HNF1B, MUC1, NOTCH2, PAX2, PKD1, PKD2, PKHD1, SIX5, UMOD
Column: 41525_2024_393_MOESM3_ESM.xlsx-Supplemetary_Table_1-Unnamed_24

Genes (10): ATP2A1, CACNA1S, CAV3, CLCN1, HINT1, HSPG2, KCNA1, KCNE3, KCNJ18, SCN4A
Column: 41525_2024_393_MOESM3_ESM.xlsx-Supplemetary_Table_1-Unnamed_25

Genes (10): BRAF, NF1, NF2, PTEN, SDHAF2, SDHB, SDHC, SDHD, SH3BP2, SPRED1
Column: 41525_2024_393_MOESM3_ESM.xlsx-Supplemetary_Table_1-Unnamed_26

Genes (8): CLCN7, LRP5, OSTM1, PLEKHM1, SNX10, TCIRG1, TNFRSF11A, TNFSF11
Column: 41525_2024_393_MOESM3_ESM.xlsx-Supplemetary_Table_1-Unnamed_27

Genes (6): PRF1, RAB27A, SH2D1A, STX11, STXBP2, UNC13D
Column: 41525_2024_393_MOESM3_ESM.xlsx-Supplemetary_Table_1-Unnamed_28

Genes (583): AAAS, AARS1, ABCA12, ABCA4, ABCC6, ABCD1, ACADVL, ACBD6, ACE, ACOX1, ACTA1, ADA, ADAM9, ADGRG1, ADGRV1, ADNP, AGL, AGRN, AGTPBP1, AGXT, AHI1, AIFM1, AIMP2, AIPL1, ALAS2, ALDH18A1, ALDH7A1, ALG2, ALG3, ALMS1, ALPL, ALS2, AMPD2, AMT, ANK3, ANKRD11, ANO10, ANO5, ANOS1, AP3B1, AP4B1, AP4E1, AP4M1, ARHGEF10, ARID1A, ARL6, ARSA, ARSL, ARV1, ARX, ASAH1, ASPA, ASPM, ASS1, ATAD3A, ATL1, ATM, ATP13A2, ATP2B3, ATP6V1B1, ATP7B, ATP8A2, ATR, ATRX, AUTS2, BAG3, BBS1, BBS12, BBS2, BBS5, BBS7, BBS9, BCKDHB, BCKDK, BDP1, BGN, BICC1, BLTP1, BMP1, BSCL2, BTD, C19orf12, C1S, CACNA1A, CACNA1G, CACNA1S, CACNA2D4, CAMK2B, CAMTA1, CANT1, CAPN1, CAPN3, CAPN5, CASK, CASQ1, CAV3, CBS, CC2D1A, CC2D2A, CCDC78, CDAN1, CDC14A, CDH23, CDK10, CDK13, CDKL5, CEACAM16, CEP120, CEP290, CEP41, CEP55, CERS3, CFTR, CHAT, CHMP1A, CHRNB1, CHRNE, CHRNG, CHST3, CIC, CLCN1, CLCN7, CLN5, CLN6, CNGA3, COL11A2, COL17A1, COL1A1, COL1A2, COL2A1, COL6A1, COL6A2, COL6A3, COL7A1, COL9A3, COLQ, COMP, COQ4, COQ8A, COQ9, CPA6, CPT1A, CPT2, CRB1, CRBN, CREBBP, CRIPT, CRPPA, CRYAA, CTNNB1, CTSA, CTSD, CTSK, CYP2U1, CYP4F22, DCHS1, DCTN1, DCX, DEAF1, DES, DGAT1, DHCR7, DHDDS, DHTKD1, DHX30, DLL1, DMD, DNA2, DNAJB6, DNM2, DNMT1, DNMT3A, DOK7, DPAGT1, DSG1, DYM, DYNC1H1, DYRK1A, DYSF, ECEL1, ECHS1, ECM1, EIF2B2, EMC1, ENO3, EP300, EPG5, EPM2A, ERCC4, ERCC6, ERCC8, ERLIN1, ERLIN2, ESPN, ETFA, ETFDH, ETHE1, EXOSC2, EXOSC3, EXT1, EYS, FA2H, FANCA, FANCG, FBLN5, FBN1, FERMT1, FGD4, FGFR3, FHL1, FIBP, FKBP10, FKRP, FKTN, FLNA, FLNB, FLNC, FLT4, FOXG1, FREM1, FTL, FUCA1, FYCO1, GAA, GALC, GALNS, GAMT, GAN, GARS1, GATA3, GBE1, GCDH, GCH1, GDAP1, GFPT1, GJB1, GJB2, GJC2, GLI2, GLI3, GMPPB, GNAO1, GNB5, GNPTAB, GUSB, GYG1, HACE1, HADHA, HARS1, HDAC8, HECW2, HEPACAM, HERC1, HIBCH, HINT1, HIVEP2, HJV, HK1, HOMER2, HPS3, HPS6, HS6ST2, HSD17B4, IBA57, IFIH1, IFT122, IGHMBP2, ITGA7, ITGB4, ITPR1, IVD, JAG2, KANSL1, KARS1, KAT6B, KATNIP, KCNA2, KCNC3, KCNJ10, KCNQ1, KCNQ3, KCTD7, KIF1A, KIF1C, KIF5A, KISS1R, KMT2D, KRT14, KRT17, L2HGDH, LAMA2, LAMA3, LAMB3, LAMC2, LBR, LCT, LHFPL5, LINS1, LMNA, LMOD3, LNPK, LOXHD1, LRAT, LRP12, LRP2, LRP4, LRP5, LRTOMT, MACF1, MARVELD2, MBOAT7, MCCC1, MCOLN1, MCPH1, MECP2, MED23, MEGF10, MEGF8, MERTK, MFN2, MFSD8, MGAT2, MICU1, MITF, MKKS, MLC1, MMACHC, MME, MMUT, MOCS1, MOCS2, MPDZ, MPZ, MRPS22, MRPS34, MTHFR, MYBBP1A, MYBPC1, MYH14, MYH2, MYH3, MYH7, MYH9, MYL3, MYO15A, MYO6, MYO7A, MYOT, NAA15, NACC1, NAGLU, NALCN, NANS, NARS2, NBN, NCSTN, NDRG1, NDUFA6, NDUFAF5, NDUFS7, NEB, NEFL, NF1, NGLY1, NOTCH3, NPC1, NTNG2, NTRK1, NTRK2, OCLN, OPHN1, OTOA, OTOF, OTOGL, PAH, PCCB, PCDH15, PDE6B, PDE6C, PDHA1, PDZD7, PEX1, PEX10, PEX12, PEX16, PEX2, PEX26, PEX5, PEX7, PGM1, PHKA1, PHKB, PIEZO2, PIGG, PIGN, PIGS, PIGV, PJVK, PKD1, PKHD1, PLA2G6, PLAA, PLEC, PLEKHG5, PMM2, PMP2, PMPCA, PNKP, PNPLA1, PNPLA2, PNPLA8, POLG, POMGNT1, POMT1, POU3F4, PPOX, PPT1, PRG4, PRPF3, PRPH, PRSS12, PRX, PSEN1, PTDSS1, PTEN, PTPN11, PTPRQ, PUF60, PURA, PYCR1, PYCR2, PYGM, QARS1, RAB33B, RAG2, RAPSN, RBBP8, RBM10, RD3, RDH12, REEP1, RET, RFT1, RLBP1, RMND1, RNASEH2A, RNASEH2B, RNASEH2C, RP1, RP1L1, RP2, RPE65, RPGRIP1L, RPS24, RTEL1, RYR1, SACS, SALL4, SBF1, SCAPER, SCN1A, SCN3A, SCN4A, SCN8A, SELENON, SEMA4A, SEMA4D, SERPINF1, SERPINI1, SETBP1, SETX, SGCA, SGCB, SGCD, SGCG, SGSH, SH3TC2, SIGMAR1, SLC12A1, SLC12A6, SLC18A3, SLC19A2, SLC22A5, SLC24A1, SLC25A20, SLC26A4, SLC29A3, SLC38A8, SLC6A8, SLC6A9, SLC9A9, SMC1A, SMCHD1, SMPD1, SOD1, SORD, SPAST, SPG11, SPG7, SPR, SPTA1, SPTLC1, SRCAP, SRD5A2, SRD5A3, SRPX2, SUCLA2, SUMF1, SYNE1, SZT2, TANGO2, TAPT1, TBC1D24, TBCK, TBX4, TCAP, TCF20, TCF4, TCIRG1, TECTA, TGFBR2, TGM1, TGM6, THOC6, TK2, TMC1, TMEM216, TMEM237, TMEM67, TMEM94, TMIE, TMPRSS3, TMPRSS6, TMX2, TNC, TNNT1, TOPORS, TP53RK, TPK1, TPP1, TPRN, TRAIP, TRAPPC9, TRIM32, TRIO, TRMT10A, TRPV4, TRRAP, TSC2, TSEN54, TSPEAR, TTN, TTPA, TUBA1A, TUBA8, TUBB2A, TUBB4A, TULP1, TUSC3, TWNK, TYR, UBA1, UBE3B, UFSP2, UNC13D, USH2A, VCP, VLDLR, VPS13A, VPS13B, VRK1, VWA3B, VWF, WAS, WDR62, WDR73, WFS1, WWOX, ZBTB11, ZBTB18, ZEB2, ZFYVE26, ZIC2
Column: 41525_2024_393_MOESM3_ESM.xlsx-Supplementary_Table_2-Unnamed_10

Genes (21): ATAD3A, BBS1, CAPN5, CDKL5, DNMT3A, ERCC8, FKRP, GALT, GYG1, HECW2, HPS6, ITGA7, MYO7A, NALCN, PNPLA8, POLG, PTPN11, SACS, SGCD, SLC22A5, SRCAP
Column: 41525_2024_393_MOESM3_ESM.xlsx-Supplementary_Table_3-Unnamed_4

Genes (117): ABCA4, ACADVL, ALS2, ANO5, AP4M1, ASAH1, ASPM, ATM, BAG3, BBS12, BBS9, BSCL2, CACNA1S, CAPN3, CC2D1A, CDC14A, CDH23, CDK10, CEP290, CERS3, CHRNE, CLCN1, CLN6, COL1A1, COL1A2, COL6A1, COL6A2, COL6A3, COL7A1, COLQ, COQ4, CPT2, DMD, DOK7, DYNC1H1, DYSF, ERCC8, ETFDH, EXOSC3, FANCA, FBN1, FHL1, FKRP, GALNS, GCDH, GDAP1, GJB1, GJB2, GJC2, GMPPB, GNAO1, GNPTAB, HINT1, IGHMBP2, ITGB4, LAMA2, LAMB3, LAMC2, LMNA, MECP2, MFN2, MME, MMUT, MPZ, MYO15A, MYO7A, NALCN, NEFL, NF1, OTOA, OTOF, PCCB, PEX1, PKHD1, PLA2G6, PLEC, PNKP, POLG, POMGNT1, POMT1, PRX, PTEN, PTPN11, PTPRQ, RAPSN, RDH12, RPE65, RYR1, SACS, SELENON, SETX, SGCA, SGCB, SGCD, SGCG, SH3TC2, SLC22A5, SLC26A4, SMCHD1, SOD1, SORD, SPG11, SRD5A3, SYNE1, TBC1D24, TBCK, TCAP, TGM1, TMEM67, TPP1, TRAPPC9, TTN, TYR, USH2A, VPS13B, WWOX, ZFYVE26
Column: 41525_2024_393_MOESM3_ESM.xlsx-Supplemetary_Table_5-Supplementary_Table_5_Recurrent_genes_in_positive_cases

Genes (43): ASAH1, ATM, BBS12, CAPN3, CC2D1A, CDC14A, CERS3, CHRNE, CLCN1, COQ4, CPT2, DOK7, DYSF, ETFDH, EXOSC3, FKRP, GJB2, GJC2, GMPPB, IGHMBP2, LAMB3, LAMC2, MME, MYO7A, NF1, OTOA, PCCB, PLA2G6, POMGNT1, PRX, RAPSN, RDH12, RYR1, SETX, SGCA, SLC22A5, SORD, SPG11, TGM1, TMEM67, TRAPPC9, TYR, VPS13B
Column: 41525_2024_393_MOESM3_ESM.xlsx-Supplementary_Table_6-Supplementary_Table_6_Possible_founder_P_LP_variants_in_the_Iranian_population

Genes (29): ABCA4, ADA, ANO5, ASPA, CAPN3, CDH23, CFTR, CLCN1, COL11A2, DNMT3A, GAA, GCDH, HINT1, LAMA2, PAH, POLG, POMGNT1, POMT1, PTPRQ, RNASEH2B, RPE65, SELENON, SGSH, SLC26A4, SMPD1, TBC1D24, TYR, UFSP2, USH2A
Column: 41525_2024_393_MOESM3_ESM.xlsx-Supplementary_Table_6-Unnamed_10

Genes (10): BCKDK, CC2D1A, CRIPT, FIBP, LRP4, MRPS34, PLAA, SOD1, TUBB2A, ZBTB11
Column: 41525_2024_393_MOESM3_ESM.xlsx-Supplementary_Table_7-Unnamed_5

Genes (340): AAAS, ABCA12, ABCA4, ABCD1, ACADVL, ACE, ACTA1, ADA, ADGRG1, ADGRV1, AGL, AGRN, AGXT, AIFM1, AIMP2, AIPL1, ALDH18A1, ALDH7A1, ALG2, ALMS1, ALS2, AMPD2, ANK3, ANKRD11, ANO10, ANO5, AP4B1, AP4E1, AP4M1, ARL6, ARSA, ARV1, ASAH1, ASPA, ASPM, ATL1, ATM, ATP6V1B1, ATP7B, ATRX, BAG3, BBS1, BBS12, BBS2, BBS7, BBS9, BCKDHB, BMP1, BSCL2, C19orf12, CACNA1A, CACNA1S, CAMK2B, CANT1, CAPN3, CASK, CAV3, CBS, CC2D1A, CC2D2A, CDC14A, CDH23, CDK10, CDKL5, CEACAM16, CEP290, CEP55, CERS3, CFTR, CHAT, CHRNE, CHRNG, CLCN1, CLCN7, CLN5, CLN6, CNGA3, COL11A2, COL17A1, COL1A1, COL1A2, COL2A1, COL6A1, COL6A2, COL6A3, COL7A1, COLQ, COMP, COQ4, COQ8A, CPT2, CRB1, CRBN, CREBBP, CRYAA, CTNNB1, CTSA, CTSK, CYP2U1, DCX, DES, DMD, DNAJB6, DNM2, DNMT3A, DOK7, DPAGT1, DSG1, DYM, DYNC1H1, DYSF, EIF2B2, EPM2A, ERCC4, ERCC6, ERCC8, ERLIN2, ETFDH, ETHE1, EXOSC3, EXT1, EYS, FANCA, FANCG, FBN1, FERMT1, FGFR3, FHL1, FKBP10, FKRP, FLNB, FLNC, FOXG1, FREM1, FUCA1, FYCO1, GAA, GALC, GALNS, GAMT, GAN, GCDH, GCH1, GDAP1, GFPT1, GJB1, GJB2, GJC2, GLI3, GMPPB, GNAO1, GNB5, GNPTAB, HARS1, HECW2, HINT1, HPS6, HSD17B4, IGHMBP2, ITGA7, ITGB4, KCNJ10, KCNQ1, KIF1C, KISS1R, KMT2D, KRT14, KRT17, L2HGDH, LAMA2, LAMB3, LAMC2, LHFPL5, LMNA, LRAT, LRP4, MARVELD2, MBOAT7, MCOLN1, MCPH1, MECP2, MFN2, MFSD8, MICU1, MITF, MKKS, MLC1, MMACHC, MME, MMUT, MOCS2, MPZ, MTHFR, MYBPC1, MYH7, MYO15A, MYO6, MYO7A, NAGLU, NALCN, NBN, NCSTN, NEB, NEFL, NF1, NPC1, NTNG2, NTRK1, OPHN1, OTOA, OTOF, PAH, PCCB, PCDH15, PDE6C, PDHA1, PDZD7, PEX1, PEX2, PEX5, PEX7, PGM1, PIEZO2, PJVK, PKHD1, PLA2G6, PLEC, PMP2, PNKP, PNPLA1, PNPLA2, PNPLA8, POLG, POMGNT1, POMT1, POU3F4, PPOX, PPT1, PRG4, PRX, PSEN1, PTEN, PTPN11, PTPRQ, PURA, PYCR1, PYGM, RAG2, RAPSN, RBM10, RD3, RDH12, RLBP1, RMND1, RNASEH2B, RNASEH2C, RPE65, RPGRIP1L, RPS24, RTEL1, RYR1, SACS, SCN4A, SELENON, SERPINF1, SERPINI1, SETBP1, SETX, SGCA, SGCB, SGCD, SGCG, SGSH, SH3TC2, SIGMAR1, SLC12A1, SLC12A6, SLC19A2, SLC22A5, SLC26A4, SLC29A3, SMC1A, SMCHD1, SMPD1, SOD1, SORD, SPAST, SPG11, SPTA1, SRCAP, SRD5A2, SRD5A3, SYNE1, TANGO2, TBC1D24, TBCK, TBX4, TCAP, TCIRG1, TECTA, TGM1, TK2, TMC1, TMEM216, TMEM67, TMEM94, TMIE, TMPRSS3, TMPRSS6, TMX2, TNNT1, TPP1, TPRN, TRAPPC9, TRMT10A, TSC2, TSEN54, TTN, TTPA, TUBA1A, TUBB2A, TUBB4A, TULP1, TUSC3, TYR, UFSP2, UNC13D, USH2A, VLDLR, VPS13A, VPS13B, VRK1, VWF, WAS, WDR62, WDR73, WWOX, ZEB2, ZFYVE26, ZIC2
Column: 41525_2024_393_MOESM3_ESM.xlsx-Supplementary_Table_8-Unnamed_1

Paper: PMC10876633
